Paper: PMC9910205
Gene lists read by software from the paper's tables and supplementary files (Rummagene). Names were converted to human gene symbols, whatever the organism studied; row order is not kept.

Column: ijgm-16-481.nxml--Chemokine
Caption: of chemotaxis of immune cells, especially T lymphocyte, monocytes/macrophages, and eosinophils.34 As listed in **Table 2**  The Correlation Between SLC7A11 Expression and Chemotactic Activity for Immune Cells in UCECCCL2CCL3CCL5CCL7CCL8CCL13CCL17CCL22CCL1CCR1CCR2CCR3CCR4CCR5CXCR2CXCR4CCL11CCL24CCL26CXCL8
Genes (20): CCR1, CCR5, CCL13, CCR2, CCL5, CCL2, CCL22, CCL8, CCL26, CCL1, CXCR2, CCL3, CCR3, CCL11, CXCL8, CCL24, CXCR4, CCR4, CCL7, CCL17
